Paper: PMC4673300
Gene lists read by software from the paper's tables and supplementary files (Rummagene). Names were converted to human gene symbols, whatever the organism studied; row order is not kept.

Column: oncotarget-06-21740-s002.xlsx-Sheet1-Supplementary_Table_1_List_of_proteins_identified_by_LC_MS_MS_proteomics_analysis_of_DU145_Tax-Sen_and_DU145_Tax-Res_derived_exosomes
Caption: analyses identified 914 proteins with at least one peptide with an FDR ≤ 1% (**Supplementary Table 1**)
Genes (893): SERINC3, ALDH9A1, PCLO, H2BC3, PABPC4, AMY2A, COL1A1, FLNB, RPL29, UBA52, FMOD, A1BG, HSPD1, DMBT1, RPS3, RAB13, CD320, NPM1, CLDN12, PRDX2, CHMP1A, SMPDL3B, UBE2V1, CALU, CLU, RAP2B, RHOF, CCT2, SLC29A1, PLD3, CPNE1, PLAU, ENPP7, SUB1, ATP2B4, CACNA2D2, SIRPA, UBAC2, NAT1, APOA4, CFI, SLC4A7, CPNE8, FLOT2, H2AC7, CLDND1, LAMP2, H2AZ2, PRKD3, ERBIN, ITGB1, LDLR, F13A1, PRDX1, SCAMP2, TRIP11, SOD1, HIC2, RPS19, AHNAK, FERMT2, RAB10, H2AC17, VAMP3, PRDX6, TUBB4B, MYL12B, HMGB3, CCT5, CPNE6, PDCD6, RPL6, TFG, GNA13, PABPC1, TAGLN2, SLC16A3, PSMD11, H2AC12, CD81, MAPRE1, SPTBN1, RPS27A, PDCD10, MYOF, TNFRSF10B, VAMP2, EEF1A2, RBM8A, CCNDBP1, F9, EPCAM, UCHL1, SCAMP1, COL15A1, PLCB4, OSMR, ATP1A1, PFDN5, PVR, FLNA, TUBB2A, RAB14, ARF1, COL18A1, JPT1, CEP97, PPP1CA, TNFRSF10D, EDF1, RAB2A, SLC22A8, CAMKK2, PATJ, MYL12A, ACTR3B, GNAI2, PFKP, AHSG, SNF8, EGFR, ALDOA, PLSCR1, PLXDC2, VTA1, LUM, TMX2, ORAI1, UBC, SLC44A1, SPP2, CNKSR2, ICAM1, SAR1A, PROCR, ZYX, CD2AP, CAND1, H1-0, IST1, PLAUR, YBX1, ITGB5, KRT18, F11R, TJP2, CACNA2D1, HGFAC, MACROH2A1, RALB, PFDN2, GSTA5, SCARB1, NQO1, LAMB1, MAP4K4, TMED10, H2BC14, ANXA4, SLC39A14, CEP55, CROCC, OLA1, NINJ1, CLDN3, ITM2C, RPS28, CFL2, GNAS, KRT9, ILK, VAMP8, RASAL1, TUBA4A, KIF23, NHERF1, IMPDH2, PDIA6, AFP, LETM1, AKR1A1, BAIAP2, RACGAP1, MPZL1, TKT, H2BC5, GJC1, CDK6, PSMC1, BLVRB, H2AC20, RAB5C, EEF1A1, RBM3, PFN1, GP9, SRSF3, EEF2, APOE, SEMA4C, CD9, POLD1, CUL4B, GLIPR2, H1-3, ACTR2, RPS2, GIPC1, MOCS3, ANXA2, CTNNA1, IGFALS, HSPB1, IL27RA, CCDC50, ANKRD13A, PCBP1, S100A16, ARRDC1, LRP10, CD58, ANP32E, LSM3, IQGAP1, RAD23B, SH3GL1, CDCP1, CARHSP1, GOLM1, GP1BB, DLG1, COLEC10, TNFRSF10A, EHD3, FLOT1, MARCKSL1, KRT2, ITIH3, ATP1B1, CDK16, TLN1, KRT10, SDC1, CLDN1, CD63, GDI2, RPL31, HBG1, RAB8A, VASP, NECTIN2, CAVIN1, CHMP5, TPBG, MFGE8, TINAGL1, DAG1, H1-2, RALA, H1-4, CXADR, HSP90B1, RPL23A, H2AC6, VCP, CIB1, KRT31, TMEM51, IGF2, HSPA8, RAB5B, ARF6, ACTR1A, ACTC1, HBE1, LRP1, YWHAZ, NUDT21, FN1, GBF1, SNAP23, RSU1, EHD1, CNTNAP4, RTN4, ANXA5, CIRBP, STX3, SUSD2, PFN2, ZC3HAV1, RPS5, H2AX, ATP1B3, TRIM25, SNX9, TNC, MTPN, MOV10, CPM, HSP90AB1, GOLGA7, MYL6, SYNGR2, GNB2, SERPINF1, PSMC3, EHD4, RAC1, HSPE1, PSMC6, MYH11, CHMP4A, PCOLCE, PDCD5, VTN, UBE2N, HNRNPC, DDX39B, PTMS, PSCA, KMT2C, TUBB3, CHMP4C, CD44, APOBEC3B, XPNPEP1, APOC2, UBE2D2, TUBA1B, GCN1, PYGL, TSPAN14, P4HB, OGN, ALCAM, ADGRG2, ADGRV1, TOLLIP, BANF1, AHCY, FBLN1, DNAJA1, ACTR3, HLA-C, MAL2, STX4, THBS1, LAMP1, RPL13, CEP350, ACTB, TUBGCP3, ECE1, FAT4, EPS8, KCNN4, ST14, AHNAK2, ANXA3, TMC7, RPS18, SQSTM1, C7, TNFAIP8, GPI, SYMPK, VPS37C, AMY2B, DSG2, HNRNPF, CAPZB, RUVBL1, MELTF, DDX3Y, HNRNPH2, RPL12, PLP2, SRSF7, KIF15, KRT19, S100A11, CHP1, SLC3A2, CNTN1, TBC1D10B, EEF1B2, PTBP1, PSMD2, SHC1, EIF5A, RPS13, KRT14, RAB3D, CRKL, CTTN, KNG1, SNRPB, GANAB, SHBG, RPL30, ITGA2, PLPP3, C5, LPL, GC, OIT3, SLC2A1, HSP90AA1, SLC39A10, S100A14, CPB1, GPRC5B, S100A6, SHC2, MPZL2, KRT16, GNAT2, SFN, UBE2V2, FTH1, LAMA3, TSPAN9, ATRN, APOM, CD99, SNRPN, MUC1, ITGA5, ARF3, TTN, TSPAN4, MKRN1, SERPINF2, PLG, LNPEP, DLST, GPRC5A, APOB, RAB8B, PA2G4, CAV1, H2AC21, SNTB2, YWHAG, PKD2L2, APOA1, RRAS, CAPRIN1, RPS12, RAB21, ITIH2, LAMA5, VPS28, THOP1, PGM1, COMP, SLC1A5, CD151, GOLM2, CAPNS1, GPC1, H2AZ1, NFIL3, TXNRD1, STAM, RPS8, EFNB1, IGFBP2, KRT36, FTL, GSTM2, PLS3, TFRC, TPT1, RAB1A, RO60, CARD9, THBS2, SYPL1, PTTG1IP, BST1, NAP1L1, CFAP43, PEPD, SDCBP, EIF3A, AKAP12, UBE2D3, TUBB, HGS, NACA, C9, UBB, EIF4H, NRAS, PRNP, ARID1A, NME1, UGDH, UBE2L3, SRSF1, NEDD4L, APP, PDCD6IP, RHOA, RANBP1, APOC3, RAB11B, PLSCR3, APMAP, RAB27B, CD46, PEBP1, DPY30, CLUH, HLA-A, NDRG1, TPI1, CLTC, EPHA2, MYH10, CDCA3, AARS1, PACSIN2, PTPN11, ANXA11, DNM3, TJP1, RPS4X, MYO1D, VIM, RAP1A, BGN, LDHA, UBAP2L, CLTA, PKN3, PTGFRN, HSPG2, NEO1, EZR, CCN1, NPTN, HNRNPK, EEF1G, CD59, PGK2, HNRNPA1, VPS37B, SEMA3C, ITGA2B, ABCB1, DDX39A, CDC42, NEDD8, CLIC4, ACTA1, PPP1R12B, TPM3, STIP1, TRIM26, H2BC13, WWP2, ACTG1, APLP2, RPL4, SLC4A2, HLA-B, FGG, DDX3X, RPL27A, ATP6V1D, TUBB1, RPS7, MMP14, PGAM1, KRT1, LGALS3BP, CORO1A, YWHAB, HNRNPA2B1, HRAS, MGAT5, GNG11, ILF3, SLC7A1, ENO1, MVB12A, SIRPB1, EEF1D, TMOD2, WDR1, ITIH1, PLXNB2, BMP7, STOM, CLIC1, SSR1, A2M, SUMO2, CD82, H2BC15, DDR2, ARHGEF1, EDIL3, PLCB3, GNAL, CLEC3B, RPL36, MRC2, SCOC, PZP, CHMP4B, DNAH5, RTRAF, TYRP1, SZT2, PPIA, DHX15, ARR3, HSPA2, LSR, RAB3B, COL6A1, LYPD3, KIF5B, PRKCG, KRAS, ADAM30, ANXA1, RPL10A, RPSA, ACLY, CENPE, MYO1C, ARHGDIA, CPD, FAM91A1, IGSF8, PPFIBP2, NME2, ENPP4, M6PR, CLEC11A, S100A13, MASP1, RPLP0, GPRC5C, TPM4, FERMT3, RDX, LIN7C, U2AF2, CHD9, LTF, TTYH3, BCAM, ANTXR1, KRT8, BSG, MIF, ATP1A2, CDC42SE2, EPB41L2, CIT, APOH, SPTBN4, HBG2, SET, RYR1, SLC16A1, PRDX4, ITGB4, ATP6AP1, CTNNB1, MYH14, RAB5A, MSN, SRI, ITGAV, OXSR1, FUBP3, CD55, MEGF10, PAFAH1B2, TSPAN15, ADAM10, RBP4, CC2D1A, VPS4A, IGF2R, ITCH, KRT15, LGALS1, HPCAL1, S100A10, COTL1, SPINT2, G6PD, CHMP2A, F3, PXDN, PRKD1, EIF4A2, RPS20, GNA11, HSPA5, MDH2, SPINT1, PGK1, ALB, LDHB, SLC5A3, DCTN2, TUBA1A, RPS3A, ANGPTL3, STMN1, F2, RPL18, RAB3C, TRAP1, HMGA1, RAPGEF1, SRGAP1, ITGB3, SNX18, BASP1, SRP9, RAN, AIDA, ANXA7, SDC4, ACTN4, TACSTD2, RETN, VPS4B, TUBB2B, ARPC3, EIF4A3, GLG1, PPP2R1A, SCAMP3, RAB7A, CTNND1, SUMO3, CDH3, STX7, NCSTN, PLEKHB2, HBD, CHMP3, ADAMTS13, CD276, VANGL1, RPL7, COPG2, ESYT1, FASN, LYN, RAB3A, DNAJC5, ANXA6, PFDN4, TXN, GALNT13, CEMIP2, HSPA13, CKB, GAPDH, NEDD4, TNFAIP2, ADGRG6, ADK, PPP4R1, THBS4, TOP1, FBXL4, HNRNPD, SLC44A2, RAB35, HSPA9, RAP1B, PRSS23, CD70, AGRN, STX12, SUMO4, ITGA6, YWHAE, GSN, CCT4, TSG101, F5, LOXL2, HEG1, NUCB1, SERPINA7, ADAM9, TGM2, VCL, CPA1, RPL5, ITGA3, KRT7, C3, OCLN, POLR3B, PDIA3, MITD1, RPLP1, SLC7A11, SLC1A4, HNRNPH1, GSTP1, MYBPC2, ASPH, SERPIND1, FGB, CFL1, SRP14, GNB1, ZFYVE26, TSPAN1, LIN7A, KLKB1, RPS10, TST, PPIC, LMNA, PARVB, TSPAN6, YWHAH, ANP32A, YES1, CAB39, HNRNPDL, CANX, DCBLD2, HBB, TOM1L1, CNGB1, CPSF6, SH3KBP1, PKM, EIF3F, SRSF9, IGSF3, KIRREL1, MYH9, DSG3, SAR1B, JUP, FYN, ABCD2, FKBP1A, PCBP2, TPD52, APRT, SLC7A5, EIF4A1, GTSE1, CCT8, NPC1, SLC38A2, POSTN, YWHAQ, KRT17, RAB1B, PACSIN3, NRP1, RPLP2, MAPRE2, ARF4, GRB2, ACTN1, C1QBP, NT5E, MIB2, CDH1, F10, PLTP, H2AJ, PSAP, DNAJA2, SLC39A6, ANTXR2, CD99L2, RELCH, RHEB, CDC23, ST13
